Paper: PMC7111525
Gene lists read by software from the paper's tables and supplementary files (Rummagene). Names were converted to human gene symbols, whatever the organism studied; row order is not kept.

Column: supp_gr.255026.119_Supplemental_Tables.xlsx-Table_S6-Unnamed_1
Caption: Supplemental Material
Genes (499): ABCA13 ABI3BP ABL1 ABTB3 ACAP2 ADAM12 ADAMTS3 ADAMTSL3 ADCY8 ADGRB3 ADGRL2 ADGRL3 ADGRL4 AFF3 AGBL1 AGBL4 AGMO AKT3 ALB AMPH ANGPT1 ANK2 ANKFN1 ANKS1B ARHGAP15 ARHGAP21 ARMC9 ARPP21 ASAP1 ASB7 ASH1L ASTN1 ASTN2 ASXL3 ATRNL1 ATXN1 AUTS2 B3GALNT1 BACH2 BBS9 BCAT1 BEND5 BMP5 BMPR2 BNC2 C12orf42 C8orf34 CA10 CACNA2D1 CACNA2D3 CACNB2 CADM1 CADM2 CADPS2 CALN1 CAMK2D CCDC102B CDH10 CDH11 CDH13 CDH18 CDH2 CDH7 CDH8 CDH9 CDK14 CDK17 CELF2 CENPP CEP290 CERKL CFAP299 CFTR CHEK1 CHL1 CHODL CHRM2 CLIP1 CLNK CLSTN2 CMC1 CNBD1 CNGB3 CNTN1 CNTN3 CNTN4 CNTN5 CNTN6 CNTNAP2 CNTNAP4 CNTNAP5 COBL COL11A1 COL12A1 COL14A1 COL19A1 COL6A5 COL8A1 COX7B2 CPA6 CPNE4 CRB1 CREB5 CRY1 CSMD1 CSMD2 CSMD3 CTNNA2 CTNNA3 CYP7B1 DAB1 DACH1 DCC DCLK1 DEFB110 DGKB DGKI DLC1 DLG2 DNAH7 DNER DOCK1 DOCK3 DOCK4 DPP10 DPP6 DPYD DRC11 DSCAM DUSP22 DYNC1I1 EDIL3 EFCAB6 ELAPOR2 ELAVL2 ELAVL4 ELL2 ELMO1 EMCN ENTREP2 EPB41L3 EPHA3 EPHA5 EPHA6 ERBB4 ERC2 ERG ESR1 ESRRG EYS FAM110B FAM135B FAM13C FAT3 FAT4 FBXL2 FBXO11 FERMT2 FGF12 FGF14 FMN2 FOXP2 FRYL FSHR FSTL5 FUT9 GABRA5 GABRB3 GABRG3 GALNT13 GALNT17 GALNT2 GALNTL6 GATA3 GBA3 GLI3 GNAI1 GNAO1 GNAS GNG2 GPC5 GPC6 GPM6A GPR158 GRHL2 GRID2 GRIK1 GRIK2 GRIN2A GRIN3A GRIP1 GRM3 GRM7 GRM8 GRXCR1 GULP1 HCN1 HDAC9 HECW2 HMCN1 HPSE2 HS3ST4 HS6ST3 IGF2BP2 IMMP2L IMPG2 INPP4B ITGBL1 JAKMIP1 JHY KCNAB1 KCNB2 KCNC2 KCND2 KCNH1 KCNH5 KCNH7 KCNIP4 KCNJ6 KCNK2 KCNQ5 KCNT2 KCTD8 KHDRBS2 KHDRBS3 KIAA0586 KIAA1217 KIF6 KLHL1 KLRF1 L3MBTL4 LAMA2 LDB2 LGR5 LHFPL3 LHFPL6 LIN7A LINGO2 LMBRD1 LMX1A LPGAT1 LPP LRFN5 LRGUK LRP12 LRP1B LRP2 LRRIQ1 LRRTM3 LRRTM4 LUZP2 MACROD2 MAGI1 MAGI2 MAP2 MAP4K4 MARCHF1 MBNL1 MDGA2 MEIS1 MEIS2 MGAT4C MIPOL1 MITF MMP16 MPDZ MSR1 MTUS2 MUSK MYO16 MYO3A MYT1L NAA35 NAALADL2 NALCN NALF1 NAV3 NCALD NCAM1 NCAM2 NDST4 NECAB1 NEGR1 NELL1 NELL2 NFIB NKAIN2 NKAIN3 NLGN1 NOVA1 NOX4 NPAS3 NRG1 NRG3 NRXN1 NRXN3 NTM NTNG1 NXPH1 OLFM3 OPCML OPRM1 OR51B5 OSBPL6 OXR1 PACRG PAPPA2 PARD3B PBX1 PCDH15 PCDH17 PCDH7 PCDH9 PCLO PDE10A PDE1C PDE3A PDGFC PDGFD PDZRN4 PEX5L PGCKA1 PGM2L1 PHACTR1 PHACTR3 PHF20 PHF3 PHTF2 PIAS1 PIAS2 PID1 PIK3C2G PKHD1L1 PLCB1 PLCL1 PLD5 PLXDC2 POU6F2 PPFIA2 PPP1R12A PREX2 PRIM2 PRKAR2B PRKD1 PRKG1 PRKN PRTG PTGER3 PTPN20 PTPRC PTPRD PTPRK PTPRM PTPRN2 PTPRT PXDNL QKI RAB3GAP1 RALYL RBFOX1 RBFOX3 RBMS3 RELN RGPD5 RGS6 RGS7 RIMS1 RIMS2 RIT2 RNF150 ROBO1 ROBO2 ROCK2 RORB RPS6KC1 RSPO2 RUNDC3B RUNX1T1 RXFP1 RYR2 RYR3 SACK1B SCN1A SCN3A SCN9A SCOC SDK1 SEMA3A SEMA3C SEMA3D SEMA3E SEMA6D SFMBT2 SGCZ SH2D4B SH3GL2 SHISA9 SIPA1L1 SLC17A6 SLC30A8 SLC35F1 SLC35F3 SLC35F5 SLC41A2 SLC8A1 SLCO5A1 SLIT2 SMAP1 SMARCC1 SMCHD1 SNTG1 SNTG2 SNX10 SOHLH2 SORCS1 SORCS3 SOX5 SOX6 SPAG16 SPATA16 SPIRE1 SPOCK3 SPON1 SRRM4 ST6GAL2 ST6GALNAC3 ST8SIA1 STAC STK3 STK32B STXBP5L SUGCT SYCP1 SYCP2 SYNE1 SYT14 SYT16 SYT9 TACR3 TAF3 TAFA1 TAFA2 TCF4 TECRL TESK2 TFAP2D TG TGFA THSD7B TLL1 TMCC1 TMEM108 TMEM132C TMEM132D TMEM168 TMPRSS15 TNC TNNI3K TOX TPST1 TRAP1 TRDN TRPC1 TRPC4 TRPC6 TRPS1 TSHZ2 TUSC3 UCK2 UNC13C UNC5D USH2A VAV3 VWC2 VWC2L VWDE WASHC5 WASL WDFY4 WDR49 WWC2 WWOX XKR4 ZCWPW2 ZEB1 ZEB2 ZFPM2 ZIM2 ZMAT4 ZNF385B ZNF385D ZNF407 ZNF461 ZNF462 ZNF521 ZNF536 ZNF804A ZNF804B ZPBP

Column: supp_gr.255026.119_Supplemental_Tables.xlsx-Table_S7-Table_S7_Highly_mutated_microsatellites_in_coding_regions
Caption: Supplemental Material
Genes (251): AADACL3 AASDH ABCB4 ABCC4 ACVR2A ADNP AKAP7 AKAP9 AMPD1 ANGPT2 ANKIB1 ANKRD12 ANKRD31 APC ARFGAP3 ARSJ ARV1 ASH1L ASTE1 ATAD2 ATP11B ATP13A3 ATP8B1 BLM BMPR2 BPTF BRD10 BTNL3 C10orf88 C6orf89 CAMSAP2 CANX CASD1 CASP5 CCDC181 CCDC28A CCDC43 CCDC73 CD3G CDC7 CDH26 CEP112 CEP290 CHD7 CHD9 CHRM3 CLOCK COBLL1 COG2 COL12A1 CPEB2 CPED1 CPSF2 CSF3R CSMD3 DLAT DNAH5 DNAH7 DSCAM DTX4 DYNC1I2 EAF2 EFHC1 EGFLAM EIF2B3 EIF3B EIF3J ELK4 EML6 EPG5 EPN2 ERMP1 ESRP1 FANCM FBXL3 FBXO34 FGFBP1 FNDC3B FSIP2 FXR1 GALNT15 GBP3 GINS1 GNG12 GOT1L1 GRB14 HERC6 HIVEP1 HMMR HOMEZ IL7R INTU JAK1 JHY KANSL1L KCNA4 KCNB2 KCNMA1 KCNQ3 KCTD3 KDM5A KMT2C LARP7 LIAS LIMCH1 LIPT1 LMAN1 LNPEP LRP2 LRRK2 LRTM3 LTN1 MACO1 MAP2 MAPDA MBD4 MCEE MCHR2 MCM3AP MDN1 MED8 MINAR1 MIS18BP1 MKI67 MMP10 MNS1 MOB1B MORC1 MPDZ MSH6 MTMR9 MUC15 MYO16 MYO6 NAPEPLD NBEA NBEAL1 NDUFC2-KCTD14 NIPA2 NIPBL NKTR NME5 NPHS2 NR2C2 NRIP1 NUDT7 ODAPH OR10Z1 OR14C36 OR6C75 OR6P1 OR8D4 P4HB PAMR1 PARP14 PAX6 PHF20L1 PHF3 PIEZO2 PPP1R12A PPP2R3C PRCC PREX2 PRKDC PROM1 PRORP PRR11 PSMD1 PTN QKI QRFPR RAD50 RAPGEF6 RBBP8 RBM26 RBM27 RBM43 RBM45 RFC3 RGS12 RNF6 ROBO2 RTKN2 RTTN RYR2 SACS SEC31A SENP1 SERPINB10 SHOC1 SLAMF1 SLC16A9 SLC20A1 SLC35F5 SLC35G2 SLC6A15 SLC71A1 SLC9C1 SMC6 SORL1 SP140 SPECC1 SSB ST7L STAMBPL1 STIL SULT6B1 SVOPL SYCP2 SYNE2 TAS2R16 TBC1D23 TBC1D31 TCERG1 TCF12 TDRD6 TGFBR2 TM9SF3 TMBIM4 TMEM196 TMEM60 TMTC2 TNKS2 TOPAZ1 TP53RK TRAPPC8 TRDN TRIM59 TRMT10C TRPC6 TVP23A USF3 USP1 USP40 VEZT VIRMA VPS13C VPS41 WDR19 WDTC1 ZBTB41 ZDBF2 ZDHHC4 ZFHX4 ZMYM4 ZNF133 ZNF20 ZNF326 ZNF365 ZNF518A ZRANB1
